Source: Rummagene, which extracts columns of genes from supplementary tables. Genes are given as human symbols even where the study used another organism, and not in the table's order.

Genes (162): ADIRF SRSF11 PORCN AKAP9 PTGES TRIM16 NR4A3 MSLN TIGAR PEPD APAF1 NME1 KRTAP9-9 RPL3 PSORS1C2 PRODH LAMC2 MR1 RSU1 RPL15 FAS ABL1 THBS1 CLDN6 GOLIM4 ACLY ACP2 DBI CDC37L1 SSU72 H4C14 CEL VCAN H2AC6 RPS27L CGB5 RELT OPRL1 FKBP6 ADRB2 SKI HBA1 GUK1 SGSH TYMS NKIRAS1 RIN1 MID1IP1 PSPN CTSH ANGPTL4 VPS52 CNNM2 SEMA3F H2AC17 GADD45B POLH GDF15 RPL27 AXL CTAG2 LSM3 MLH1 TRPM5 HBA2 S100P DEF6 SERTAD1 AHRR PCNA PLA2G3 PCM1 HEXB OVOL1 STK11 SPEG PTPN7 ITGB3BP APOBEC3G ARHGEF16 TRMT112 GNAT1 PLXNB1 ATF4 PRM2 VPS28 TMEFF2 LDHA NEFL LAG3 GIGYF1 TRABD ABCG4 LLGL1 DDB2 DMTN PRPF8 DPAGT1 NPBWR2 H4C13 MGME1 GBE1 POLR2E GDF9 SERPINB5 NPM1 CLDN2 H2AC14 IRS1 APOA5 TUBG1 TP53INP1 PLXNB3 PLA2G15 EEF2 ZNF185 PKP1 H2AC18 TNP2 SPRR1A OLIG2 CDSN PEX13 LRP2 NOP16 HSPA1B SF3A2 ENTREP3 LY6G6C NTHL1 RPS3A GALR3 PLXDC2 SNX5 FGF3 NCBP2 GABPB2 H2AC11 BRD1 SPHK1 LNPEP STX18 DGKZ LCK MAGEA4 CYP2D6 H2BC13 CGB2 FBXO22 SYK NDUFS3 EIF3G TNFRSF10B HRAS RPL37 FXYD2 WDHD1 PDAP1 HOMER3 SENP6 ICAM4 THY1
Column: 1471-2164-9-486-S1.xls-Sheet1-Unnamed_1
Caption: The parental HME**1**  Additional file 1List of p53 bound promoters. File contains list of genes that were bound by p53 for all studies cell lines  Click here for file

Genes (255): EIF4A1 ITGA2B EDIL3 TNFRSF4 SLC28A1 ZNF226 CHFR ABCC5 ICAM1 MAL2 REV3L CAMK2D C3 SLC5A1 FGR RPS27L WNK2 SCGB1A1 RBBP8 LIG1 OVOL1 ZNF221 CCNI WNT5A DCN GHR MAS1 ANAPC10 ADK C1QTNF6 SGPL1 PTBP1 ENC1 APAF1 C2 NEUROG3 MTMR4 PCDHAC1 ZNF711 RFX1 NUP54 LYPLA2 ELP2 SLC12A8 TGM1 MRPL57 H2AC13 CYP2D6 CYP11B2 PRF1 PAF1 PGRMC2 GANAB RIN1 SMC4 FGF3 PDLIM1 CLDN2 HINT3 ZNF263 CHD3 SEMA3B PIK3C2G STOML2 SNX13 TOX2 CLCN3 IL15 METTL2B MCM8 HRAS HDAC10 TIGAR FBXO8 SPOCK3 KRT12 NLRP1 CEACAM3 MYO15A C4A MRPL22 FKBP6 PES1 MAP1A DQX1 DCTN4 MRPS18C L1CAM ICAM4 ZNF215 TGFB3 ELP5 PRKRA DMTN ACP4 CSHL1 DGUOK NKX2-5 STAC BTN3A3 PHF2 SLC11A1 RANGRF RBM3 MAFF ALOX5 CUL2 PKNOX2 GDF15 GH2 NHLH2 PRDM8 CYB561 NCOA4 MANBA ASB14 MMUT CARD14 ESPN NAT8 KDR EXOSC9 AKAP8L PCDHGB5 NUDT6 GPHN PLCG1 NPBWR2 ALDH4A1 CORO1A PCDHGC5 PGM5 NAP1L2 HNRNPDL VSTM2L LDLRAD4 NDRG1 DGKZ FST MRAS SUCLA2 CLCA2 TCF4 H2AC18 RECQL5 DCK CDK5RAP1 FGF5 HSPB7 BTC VPS28 KCNQ3 EXOG EMILIN2 PTGER2 CYP4F8 RNF14 LAMA3 WDHD1 PHB1 ACAA2 RNF138 SETD7 TJP1 TUBA1C SERPINB5 SEC24D CPE PENK HSPA4L CFL1 TACSTD2 HIBCH ADISSP AKAP12 TRAF4 GMEB2 MARCKS NMRAL1 SLA2 PAIP2 HS3ST3A1 PDHA1 CDKL2 CATSPER1 UBE2M CACNG1 GDPD5 SLC7A11 RASA4 TP53AIP1 GNAT1 DNASE1L1 VCAN DTWD1 RYBP SNX6 CLSTN3 MRPL23 PPAT ACVR2A UBE2D3 ZNF302 SERTAD1 TP53INP1 TNP2 ZNF117 SLC22A7 BKGD PDGFC TGFBI PLA2G4B CTSH CCL27 GAN MND1 ASL ADRB2 ATM HCRTR1 KLK5 SGSH FBXO22 P3H3 GOPC APEH NTRK2 PLXNB3 CTNNA2 NIPAL3 ALOX12B SYK RPL3 KRT15 KCNH2 DHRS2 TLR3 SLC6A20 UTP3 DCC SEC61B PLXDC2 PADI4 PANK2 BFSP1 EXOC5 FGF17 RAB11FIP2 PPY FYCO1 COL13A1 ELL IRF1 GDF9 MCHR2
Column: 1471-2164-9-486-S2.xls-Sheet1-Unnamed_1
Caption: in 79 promoters and significantly less acetylated in 30 promoters in this sample (Fig **2**)  Additional file 2List of differentially acetylated promoters. File contains list of genes that had changed acetylation of histones H3 or H4 relative to control for all studies cell lines  Click here for file

Genes (7): SEMA3B RPS27L FAS PLK3 APAF1 DDB2 VCAN
Column: 1471-2164-9-486.nxml--gene_name
Caption: using real-time RT-PCR. Most of the tested genes shared an increase in expression from **2**  Summary of data for select known and novel wt p53 targetsPLK3FASAPAF1FBXO22*DDB2DGKZ*MASPINSEMA3BGDF9*SYK*CSPG2PLXNB3*RPS27L

Paper: PMC2585595
